Paper: PMC4636177
Source: Rummagene, which extracts columns of genes from supplementary tables. Genes are given as human symbols even where the study used another organism, and not in the table's order.

Column: pgen.1005644.s011.xlsx-DMR_-_HpaII_Primers-S4_Table_Sequences_of_PCR_primers_used_in_the_study
Caption: final PCR amplicon so that parental alleles could be distinguished (for primer sequence see **S4 Table**)  PCR primer sequences used in this study.(XLSX)  Click here for additional data file
Genes (15): CYB5R2, TMEM17, CYP2J2, THSD7A, CMTM3, SCIN, TBC1D30, ST8SIA1, SORD, EGR4, BANK1, CD83, HECW1, CABIN1, THAP3

Column: pgen.1005644.s011.xlsx-RT_Primers-Unnamed_0
Caption: final PCR amplicon so that parental alleles could be distinguished (for primer sequence see **S4 Table**)  PCR primer sequences used in this study.(XLSX)  Click here for additional data file
Genes (46): PEG3, ZFP90, RTN4IP1, AGBL3, CD83, LIN28B, GLRX, TMEM140, RFX3, CALD1, DNMT1, LAMP3, ZC3H12C, TBC1D30, MCCC1, PEG10, EIF3G, VWDE, RHOBTB3, ZFAT, ZDBF2, CABIN1, CYB5R2, CMTM3, S1PR2, SPATA9, RPL19, ZNF24, ST8SIA1, GLIS3, SCIN, ADAM23, HECW1, DCUN1D1, ZNF396, QRSL1, WDR91, RDX, ST3GAL1, HACE1, AIFM2, ARL4A, RASGRF1, INO80C, POPDC1, SLC1A1

Column: pgen.1005644.s011.xlsx-DMR_-_Bis_converted_Primers-Unnamed_0
Caption: final PCR amplicon so that parental alleles could be distinguished (for primer sequence see **S4 Table**)  PCR primer sequences used in this study.(XLSX)  Click here for additional data file
Genes (39): SNCB, SNURF, SIAH1, RPN1, MEST, MCCC1, GRB10, NAP1L5, ARMC3, PLAGL1, PEG10, RHOBTB3, PURA, RNF141, TTC39A, THSD7A, AGBL3, DNMT1, RASGRF1, FAM50B, PEG3, CYB5R2, CCDC71L, AIFM2, ZFAT, L3MBTL1, FGF8, WIF1, MCTS2, SCIN, RB1, LIN28B, ST8SIA1, CABIN1, IGF1R, GLIS3, INPP5F, EGR4, THAP3

Column: pgen.1005644.s010.docx-0-Gene
Caption: CD83 in a polymorphic fashion in multiple placental biopsies (Fig 4A and S6A Fig; **S3 Table**)  The number of heterozygous placenta samples used to determine allelic expression of novel imprinted transcripts.(DOCX)  Click here for additional data file
Genes (43): SCIN, CD83, RHOBTB3, INO80C, DCUN1D1, ZNF396, EIF3G, ARL4A, AIFM2, AGBL3, CALD1, RFX3, ZNF24, LAMP3, GLIS3, TBC1D30, ZFAT, ZFP90, ST3GAL1, SLC1A1, ZC3H12C, WDR91, LIN28B, GLRX, RTN4IP1, DNMT1, POPDC1, ST8SIA1, TMEM140, CYB5R2, HACE1, RASGRF1, CMTM3, RDX, CCDC71L, S1PR2, CABIN1, HECW1, VWDE, ADAM23, SPATA9, QRSL1, MCCC1

Column: pgen.1005644.s008.xlsx-B_Placenta_DMRs-Unnamed_19
Caption: regions, 56 of which are CpG islands, 88% mapping to transcript promoters (Fig 3A; **S1 Table**)  Infinium probe IDs and β values at known and candidate regions.The methylation β values for each of the probes within (A) ubiquitous and (B) known placenta-specific imprinted DMRs. (C) A list of probes, with their corresponding methylation β values, located in candidate imprinted DMRs revealed by the comparison of Infinium methylation profiles of NLRP7 mutated RHM samples, control placenta and various somatic tissues. (D) The methylation β values for each probe within ubiquitous DMRs for blood-derived DNA from the homozygous NLRP7 mutated mothers. Each table includes the unique probe ID, map information and corresponding gene name.(XLSX)  Click here for additional data file
Genes (14): N4BP2L1, RPN1, ZC3H12C, PDE4D, AGBL3, RGMA, ZNF396, MCCC1, DNMT1, FAM20A, DCAF10, LIN28B, ZFAT, GLIS3

Column: pgen.1005644.s008.xlsx-C_Candidate_regions-Unnamed_27
Genes (49): FGF8, BANK1, TTC39A, RARB, SIAH1, CCDC71L, RNF141, EMILIN2, SORD, DNAH7, HECW1, FAM174B, RYR3, PKIA, SCIN, ZHX3, TBC1D30, GAL, GRIK4, GADL1, C12orf42, INSC, ST8SIA1, EFCAB10, CD83, AIFM2, CYB5R2, ARMC3, OLFM2, CYP2J2, TMEM17, THSD7A, CABIN1, RHOBTB3, ZFP90, NPY, R3HCC1, SNX25, PCK2, EIF4E1B, EGR4, CMTM3, NUDT12, RASGRF1, MOCS1, PURA, PAK1, FAM149A, THAP3

Column: pgen.1005644.s008.xlsx-D_Ubiquitous_DMRs_mums-Unnamed_13
Genes (20): PLAGL1, L3MBTL1, DLGAP2, SNURF, PEG10, GNAS, WDR27, HTR5A, GRB10, DIRAS3, MEST, NAP1L5, FAM50B, SNU13, GET1, FANCC, PEG3, RB1, IGF1R, IGF2R

Column: pgen.1005644.s009.docx-0-Gene
Caption: methylated with parental genotypes being uninformative (Fig 3C and 3D, S4 and S5 Figs; **S2 Table**)  The number of heterozygous placenta samples used to determine allelic methylation of novel DMRs using HpaII genotyping.(DOCX)  Click here for additional data file
Genes (16): CD83, HECW1, EMILIN2, TMEM17, CYB5R2, TBC1D30, EGR4, THSD7A, ST8SIA1, CMTM3, BANK1, SORD, SCIN, THAP3, CYP2J2, CABIN1
